Paper: PMC2945278
Gene lists read by software from the paper's tables and supplementary files (Rummagene). Names were converted to human gene symbols, whatever the organism studied; row order is not kept.

Column: ijbsv06p0499.nxml--Gene_Symbol
Caption: The results demonstrated that there was an up-regulation in stem cell markers such as CRABP**2**  Comparison of transcription profile of stem cell and early lineage differentiation genes of Wharton's Jelly-derived mesenchymal stem cells cultured under hypoxic and normoxic conditions. cDNA from four different samples (n=4) at passage 11 were pooled before being used in the array. Genes with > 1.5 fold change in expression are shownACTCCD34CGBCOL1ACRABP2DESDNMT3BFLT1FN1GATA4GATA6GRB7IFITM1IL6STIMP2KITLAMC1LIN28NOGNR6A1POU5F1RUNX2SERPINA1SOX17
Genes (21): DES, FN1, IFITM1, IL6ST, GATA4, RUNX2, NR6A1, CRABP2, NOG, DNMT3B, FLT1, LAMC1, LIN28A, SOX17, SERPINA1, KIT, CD34, ACTC1, GRB7, POU5F1, GATA6
